Paper: PMC12439583
Source: Rummagene, which extracts columns of genes from supplementary tables. Genes are given as human symbols even where the study used another organism, and not in the table's order.

Column: KEPI_20_2552129.nxml-Table_1-Gene
Genes (5): HDAC11, KCNQ1, PAK1, PTK2B, SNRPN
